Paper: PMC13688759
Source: Rummagene, which extracts columns of genes from supplementary tables. Genes are given as human symbols even where the study used another organism, and not in the table's order.

Column: 12943_2026_2741_MOESM2_ESM.xlsx-Table_S3a-Unnamed_3
Genes (12): NID2, INSR, COL4A2, PGF, LXN, ANGPTL2, COL4A1, ANGPT2, ADM, COL15A1, APLN, ESM1
